Paper: PMC9477841
Source: Rummagene, which extracts columns of genes from supplementary tables. Genes are given as human symbols even where the study used another organism, and not in the table's order.

Column: 41598_2022_19782_MOESM2_ESM.xlsx-09_Chicken-Unnamed_1; 41598_2022_19782_MOESM2_ESM.xlsx-09_Chicken-Unnamed_9
Caption: cis-NAT identification from multiple model organisms with CCIVR. Ensembl (release 105), Ensembl plant (release 5**2**)  Supplementary Information 2
Genes (1552): BCCIP, CNPPD1, FKBP8, TIMP3, COQ6, SLCO1A2, DNAJC24, ASCC1, BUD23, NELL1, GPR183, PPP4R1, IL2RB, HPS3, ABCG5, GALC, ZCCHC17, IFT25, ARMH1, ATP5PD, CEP19, PDE12, CRNN, POR, RPUSD4, PARP6, SAE1, HADHB, RPL7A, NWD1, DNALI1, AMPD3, ACP2, TMEM141, DEF8, PDZD7, MDH1, TMEM117, PCGF2, SDHAF2, NOXO1, DPAGT1, UBR7, NEU4, UBQLN4, SNX5, SLA, ILF2, NIM1K, MRPL33, LRRC45, ZNF276, AGAP3, TSG101, ZC3HAV1, RWDD2A, MAPK8, GUCA1A, STX2, RGP1, CALR, PRKN, BECN1, NUP54, CCDC122, INSYN2B, TERF2IP, PDRG1, B2M, SKP1, HSF1, RAG2, OPN4, RBFOX1, ARG2, CLCC1, BGLAP, MTMR14, TBL3, NCBP2, TGIF1, ATG9B, IMMP2L, MXD1, ELMOD1, HTR2B, TRIM54, TIPRL, EIF4H, PRMT9, NDUFB1, IFT20, PEX10, GPAT2, SPDYA, GID4, POLR2B, ABCF2, ACAD8, KLHL24, MTRR, DENND10, SCRN3, SCO1, CDC37L1, TGFB1, BIRC5, CIRSR, SIMC1, RTN4, DDHD2, DUSP28, EPN2, HTR5A, AKR7L, ARAP3, FCHSD2, GSKIP, CKAP2L, WBP4, MED17, SCMH1, VPS35, ACAD11, KLHL20, ALYREF, TEX9, ZNF740, GAL3ST2, INVS, TMEM120A, SNAP47, CFAP92, SNRNP25, ATG12, PALM, CEP44, SRR, GLT8D2, P2RY4, MRTO4, PDF, NCAPG, TRAPPC2, COPS5, SNRPA1, AP5M1, CYP20A1, CEP170, ST6GAL2, MYLK, NDUFS3, RBKS, NGEF, PPIL3, HHIP, NDUFAF1, SERPIND1, B3GAT2, HACD3, PIK3R1, TDG, EIF3J, DERL2, NBEA, VIM, MBD4, MYH15, STXBP3, BRF1, GPER1, TSR3, ELP4, NDUFB10, TAF13, MRPL37, EVI2A, GFM1, FGF12, GPSM2, CORO7, KCNJ5, FAN1, SLC44A3, PALS1, FAM168A, PDE6C, TWF2, COLGALT1, MGME1, KCNH2, RPL35, PYURF, AMIGO1, FAS, FBXO43, MTMR7, TIAM2, HIRA, GABBR2, XAF1, SNW1, YTHDF2, TRUB2, LCORL, POLR3K, ATL1, TMEM203, HHLA2, GRXCR2, PHC1, ANGPTL2, MED22, KY, GPRC5B, PLPP1, SYT16, PDCD4, STX19, IMMP1L, RABEPK, PCDH12, COL3A1, RALGPS1, PRKAB2, AK2, WIPI1, CNTNAP2, DHX29, PDIA6, SSB, BBIP1, MICOS13, RASAL1, TANC1, TCP1, MMP16, NPTN, SPATA6, RRP12, APTX, LRRTM1, ST8SIA6, DYNC1H1, TMEM192, CSMD3, BRI3, CFAP144, DTX3L, SEPTIN8, MCEE, SERINC1, NETO1, CIMIP1, RAC3, SAP130, TUBB4B, PIH1D2, TMEM163, IAPP, KIF12, PACRG, SS18L2, MBTD1, RAF1, EVI5L, PCDHAC1, CCZ1, DDX25, RABGAP1, GNL2, INKA2, MCMBP, OPCML, CALHM4, NPHP1, SH3RF2, AGXT2, UROD, EIF3M, ARL13B, PNRC1, DNAH12, ZNF410, IQGAP2, B3GALNT2, RFC1, PIGX, ZMYND12, EFCAB11, DES, ARVCF, HAUS8, PORCN, S100A11, PAX6, RNF207, PLN, CDKL1, ETFRF1, LRRC39, SUPT3H, C3, PLA2G2A, NEO1, BOP1, TAFA5, IGFBP7, MYO9B, IRF6, NLGN1, MRPL54, CHRNB2, CDIP1, C1QBP, GEMIN5, RPN2, SFXN1, OXSM, TATDN3, KLHL30, TBP, GZMA, CSAD, RAN, NUDCD1, SLC30A3, S1PR3, JAM2, COPS4, HYLS1, E2F5, APBA2, BTG4, BICD1, C2CD2L, STRIP1, SLC16A13, COL4A2, BTBD10, LRWD1, TUBB, NGLY1, SEMA6B, ARFGAP2, HAVCR1, SNRNP27, UBXN2B, PRDX6, C4orf46, SLC25A12, COG5, KBTBD13, ALKBH8, ILKAP, TMEM231, TFPI2, EBNA1BP2, DYNLL1, PLA2G7, GPATCH4, LYG2, SRRD, IGSF6, SMIM18, STAR, ATG4A, KCNB1, WAPL, OSTF1, KLHL21, LRRC17, OTULINL, HADHA, DYNLT1, ATP6V1C2, SIRT6, FARSA, RNF141, G6PC3, MARS2, CA4, MIS18BP1, RARB, ERCC6L, TRMT10C, IL11, MTMR10, PPFIBP2, KBTBD12, IFT140, RNF208, FANCD2, RPL7, NIF3L1, PRIMPOL, CTNNA3, REEP5, BSDC1, TCN2, LEUTX, MGLL, B9D1, ENTPD5, DDX55, SUMF2, VASH1, CIAO3, COQ5, ZSWIM7, UTS2R, TFB1M, H2AX, MAP3K15, ATP5MK, INTS8, GPR65, S100A12, AP3S1, CDA, FAIM, UGGT2, PAFAH2, PPP1CA, LRIG1, TOP2B, COG1, DIAPH2, SLU7, BCL2L1, TATDN1, INO80, ACAT2, MIX23, PATL2, P2RX6, MRPL10, TNFRSF9, RBM39, EME2, PACRGL, SACK1G, MBOAT2, ODF1, SLC25A32, PDIK1L, ERLEC1, GATD3, LAMTOR5, GABARAPL2, DCXR, CASQ2, NPY5R, COQ9, PTPMT1, NDUFB9, CCDC28B, PAXIP1, KCTD17, HNRNPDL, GOLIM4, FBXL14, HEBP2, RBM18, LHX8, EIF2AK2, LIPH, TERF1, ITGB1BP1, FCHSD1, SNAPIN, CHAC1, PRKCE, PES1, RPAP2, VAPA, DEFB4A, THOC7, MED11, SBSPON, TDO2, DBNDD1, POLR2K, SYN3, DNAH1, LRRTM2, IFT22, INSYN2A, ANKLE1, TTC19, CDH8, TSPAN9, FGL2, TCP11L1, CDK5, SMAD3, CCT2, MYBBP1A, AKAP7, NME7, NDUFS2, IFT74, ASPA, MYLK4, ARL16, CCNB3, HABP2, ANGEL1, MRPS18C, IL9, PACC1, FAHD2A, NENF, GMPPB, ENY2, PTDSS1, ETFDH, MVB12A, P4HA1, ATF3, ATP5PB, ALKBH1, CRIPT, CDKL2, PHTF1, TEX10, ZNF750, CACYBP, TXNRD2, ANAPC16, PLPP5, DNAJC1, LAMB1, UCK1, CAMK4, CRYAB, TRAF3IP3, PLA2G15, FHL2, LTO1, POLG, PLEK2, SERTAD2, MORN3, F3, PLA2G5, PFN4, UCN, HSPB2, NAA50, ARSG, GAPVD1, PPP6C, TOR2A, FGD6, COX15, TRAPPC3L, PFKFB2, FAAP24, PLPPR4, BCL2L13, NDUFAF7, CHPT1, PGAM1, AKR1A1, RPRD1B, GPR146, EXOC5, MAD2L1BP, SAV1, C9orf78, IFNW1, RPS29, NOP56, RAB31, JMJD4, FAM162A, THOC3, DOCK7, DUS2, AVEN, TNFSF15, LMAN2L, PLD5, CEP85L, MRPL1, CPB1, NEDD9, VASN, RTF1, FANCM, HACD2, OMG, TM4SF19, KCNJ13, GUF1, ERBB2, AAMP, TDRP, FMNL1, NEU2, SHLD3, NME3, GALM, ARHGEF39, CEP68, DNAJA3, PDC, NTMT1, GPT2, EPHB6, MIEN1, STOM, PCSK6, GTF3A, FANCI, MKRN2, TPGS2, RBM48, ADCK1, DCUN1D3, CFAP57, SRP19, ATP5PF, MAP3K14, CYP39A1, AK3, CNP, ZBTB48, AKR1B1, POLG2, GEMIN8, MLST8, RXFP1, CLPTM1, DAZAP1, UTP18, TUBB2A, SELENOS, TRMT2A, CANT1, CNTN5, ATG2B, POLR2H, MDGA2, SUPT20H, KCNJ1, GSG1, DHRS4, GPR82, FEN1, PPRC1, NOX4, COASY, RBBP4, ATXN7, VPS36, RNPEP, RPL24, ITFG1, NSMCE1, ANKRD13A, LIMS2, SCN9A, TOMM6, PRSS3, GPN3, SOSTDC1, CPSF3, SYCP2L, ABCD4, NEFL, PANK4, ALDOB, GHRH, SLC11A2, CLXN, MAP3K13, KDM8, LDHA, WDR77, PRCC, TNFSF8, BROX, MTERF3, RELCH, TFDP2, CCDC127, IARS2, PIGY, ANGPTL7, LYRM1, CYFIP1, RNF224, TELO2, PHF13, KRAS, ABRAXAS1, LRRTM3, PIGN, CMSS1, USP49, FANCL, NTM, MOGS, ADCY6, TMEM268, TPR, HMGCS1, SLC25A20, ADCY8, GPATCH1, RIOX2, GMEB1, C15orf62, ACLY, GEN1, VPS37D, MAF, SMYD3, SLC22A31, SULT4A1, WRNIP1, PSMD5, MKRN2OS, MRPS7, MTREX, MITD1, RPS24, CLCN2, TSPO, TCTN1, TADA1, RPL31, RPL22, DMTF1, EIPR1, MAPKAP1, ENOPH1, ORC6, SPAG16, PLPPR5, LYRM9, MTCH1, SMC4, B3GNT5, NLK, CA9, MEST, COL5A2, TMEM127, HTR7, MAGI3, CTNNA2, ZSWIM3, SCLT1, GNAS, POMT1, PMCH, SEC13, FBXL12, BCLAF1, HSD11B2, COMT, EIF2D, CHCHD5, GNPTG, COA4, DNAJC7, GOT2, UCP3, MCAT, AARS1, RNF123, CYP7A1, HS3ST5, PDE7B, PRKD3, HNRNPA2B1, TMPRSS6, DNAJC12, PPM1M, SCCPDH, DNASE2B, CCS, HPD, CSTF3, MED16, CELF5, GARRE1, TSEN2, WBP1, SLC39A9, DNAJC17, TIMP4, BTBD8, NUDT21, CORO1C, ANAPC13, TRAPPC4, KXD1, MED8, IKZF5, ASB6, SKP2, OGFOD1, DOLK, CDC73, CIMIP2A, GPATCH11, ATP1B1, ARMC7, GLMN, CHTF18, PHF10, ABCG8, HLCS, MIF4GD, PARPBP, CTSO, DDB2, OSBP, TRAPPC12, CD5, DYNC2I2, PTPN2, OPRL1, SZT2, EIF3L, CHAC2, TMCC3, CEBPZOS, GBA2, TFAP2B, USP20, ARPC2, C22orf39, PROK1, METTL18, KIF26B, LIN54, CYB5R1, ZW10, NAXE, ALDH6A1, KPNA5, TMEM220, GJB2, JPT1, RAB3GAP2, MIGA1, NSUN4, SNRPN, MCPH1, TBC1D8, LRTM2, RAB25, NRROS, PSMA5, PHYKPL, SLC13A5, FABP9, TPST2, SCN3A, IPPK, GPHN, SLIRP, INA, INTS7, AGXT, NUDT13, MAD2L2, HNRNPA1, HGS, GDI1, HAS3, CHST6, CCDC91, PNPLA3, DNAJC3, MCM9, ORAI1, PAICS, CCND1, GPR171, ATPSCKMT, TRIM63, NANOG, DNAJC30, CCL4, H3C10, HBP1, EIF2AK1, RACK1, CSMD1, UGGT1, NOS3, FASTKD3, CPSF7, CLDN20, PRKAA1, PRDX1, RPL3, SPATA17, PSMG2, B3GALT2, RHPN2, MEA1, DTX1, FKBP3, FIRRM, TAF5, TTLL5, RBM6, ANXA6, SLC30A1, PCBP4, ALK, STK4, TYR, NEFM, AAGAB, CALCR, B4GALT5, CRYBB1, CABP4, LDB1, YAE1, FGGY, OMD, ZDHHC9, SUGP2, GPR34, PSME3, SLC43A3, IDH3B, REC114, SMC6, TUBAL3, RASSF5, VANGL1, DALRD3, RTF2, MED24, UTP4, CASK, METTL6, MLX, MRPL48, RTN4IP1, GTF2E2, SCN8A, ANKRD54, METTL27, LYSET, ZNF385C, CYFIP2, CBX8, ADAMTS4, WNT5B, SLC10A7, FAM184B, CIAPIN1, ALPK3, DNAJB13, DMAC2L, ACOD1, EIF4E1B, FBXL8, TECPR1, LRRC74B, CALD1, PDHA2, SEL1L3, STOML3, PSMC3IP, ME1, GTF3C1, ASPN, EIF6, ANKDD1B, THAP7, THYN1, ARMC6, GPR39, KIFBP, LRRC56, ECM2, HNRNPAB, C7, AIDA, CHTF8, SLC44A5, PEPD, TSPAN6, FBH1, TMEM243, ZFP92, ERGIC2, PPAT, CEP89, ADAT1, AFTPH, MED12L, BRCA2, CNTF, SMAP1, MNS1, VPS50, ADD2, DAD1, TXLNA, ATPAF2, ERH, RNPS1, YOD1, ABHD18, FAM131A, NSL1, TYW5, ACAP1, OTULIN, TSSK3, MTMR4, AIFM1, ANKDD1A, SPG11, CDK20, MYO19, S100A6, SRPX2, CD109, XPO7, MRPL40, ANGPT2, EMC6, DZANK1, MAIP1, LIN52, WWOX, CEND1, SPON1, CENPU, PPEF2, MICALL1, DENR, MYLK3, HNRNPH2, ZNF692, MTIF3, SNCB, CABLES1, FLOT1, WDSUB1, ATP13A1, FBXO11, KBTBD4, CTSZ, PIGF, PIGB, NLRX1, DUSP15, CDK2AP1, BORCS6, EIF2S1, CNNM1, TRIM23, ADORA3, MPHOSPH10, ASF1A, THPO, PPCS, AMIGO3, SMIM20, IL4I1, RPP30, CIP2A, CTNNA1, ZBTB26, WDFY3, NT5DC1, PDZK1, TDP1, BPHL, ING1, RIPPLY3, RUNX2, TMEM97, CKAP2, NCAPH, POLL, RAB1B, CACNA1C, F2RL2, ASIC5, ACTA2, ELF1, EIF2B1, DCAF13, DOCK1, SCYL3, SNAPC3, SGF29, FOXRED1, MOGAT1, GIGYF2, FAM43B, SNRNP35, CXCL13, MLLT10, TFIP11, KLHDC3, GPHRA, NFS1, RASL12, TOMM70, WDPCP, VPS37C, CARS2, ANAPC10, SLC9A8, BIRC6, DIS3L, PPM1K, SIRT1, RAB3A, FARSB, BABAM2, METTL9, EMC3, APH1A, NHERF4, ELOVL6, B3GAT1, TASOR2, MAK16, USP34, METTL5, ENO4, SNRPE, KCNH8, BMAL1, GNG13, LRRN3, HK2, FAM167B, ANGPTL1, CENPL, CNNM4, DDX6, RALGPS2, POMT2, GSN, DPCD, LRSAM1, SKIC8, HMX3, GPR18, DRD1, IDS, DGUOK, GRN, TTI1, P2RY13, PTTG2, TRIM59, PARK7, LXN, STX18, FOXG1, HVCN1, MPV17L2, AFG2A, RWDD4, ACADSB, SKIC3, CBX3, CALCA, LHFPL4, ARIH2, NDOR1, SYPL2, ALDH18A1, HEPACAM2, RNF20, TRMT13, EAF1, DRC4, SFR1, RMP64, DGKE, SCN2A, TAF7, PLEKHM3, SHC3, RAD9A, TRMT61B, P2RX5, TAGLN, COQ4, CHLSN, AARS2, SLC26A1, EFCAB7, GTF2F2, COPG2, MTOR, DNPEP, M6PR, ACSF2, ASB3, MAB21L1, UBR5, NSG1, APBA3, POLR2C, DPP7, ATP6V1D, VRK2, EML6, NRK, VPS9D1, ZNHIT3, IFT122, CIB4, IDUA, TIMM8A, UEVLD, SLC16A6, SLC5A9, MRPL22, RBIS, SMIM5, USP33, SCX, DNAJC2, SMG6, NPY1R, KARS1, ST3GAL2, CYB5R2, CFD, LPXN, PPID, RDH10, PHKB, ASH2L, GPATCH2, ANGPTL3, RAB34, ATP6V1A, GPR161, HDAC1, ATP1B3, DHX32, ANKRD16, NF1, THRA, BIN3, TMEM184C, SIRAL1, SRPRA, GCM2, ZNF407, PCYOX1, SLC5A10, HPSE2, VEZT, AIP, WWC2, HESX1, VCF1, TRAPPC13, BRD2, GATD1, FGF2, TBCD, RILPL1, FBXO44, GCNT7, LRRC10, ROBO2, SPTAN1, UBXN10, IQCC, BRAP, TMEM175, ZMAT2, LCK, RINT1, RANBP1, SRSF2, TCF7, LYPD1, CCT5, GRIK2, JUN, CNTD1, CRYBA4, RER1, VPS37A, ACOT8, NT5C2, HACL2, NKIRAS2, PXMP4, ACKR4, IFT172, TRADD, PCSK7, FBXO25, POLR3A, HAGHL, ZNF830, ARHGEF17, KATNIP, PSPH, NUP88, CBX2, ACAD9, ACMSD, BPNT1, VTI1B, ADGRD1, DOCK2, PSMD1, CNOT6L, CELF1, COL4A1, CLIC3, YIPF7, NUP188, TEKT1, FDXACB1, MALL, TMEM150C, SART3, LYPLA2, DNAJA1, LRR1, MRPS24, TMEM181, CDH15, CENPP, SIRPA, ABCB11, IMP3, COPA, DHRS9, PLAT, IFT57, ABHD8, KLHL6, SFXN4, VTN, MMP24, UBAC2, FAM161B, XKR7, VPS29, SDHA, SMPD3, TIMMDC1, VSTM5, ANKRD61, PSMB1, CEBPZ, LMBRD2, CYP2R1, UBE2Q1, HPS4, ARL10, GNAZ, FHOD1, CCNI2, SLC16A5, DIO1, ALX3, CIAO1, WDR6, EXOSC8, HSPB1, ABCC9, RHOQ, CEBPG, HSF2, EMID1, NOP16, CUTC, RSPH14, TIRAP, SLC7A10, TMEM204, ATP6V1E1, LRTM1, SLC25A44, CFAP96, ARSK, SHTN1, VPS11, KCNK12, CP, ITGB3BP, FBXO39, SLC9A6, MED28, RELL2, KCNIP4, SPG21, PUS3, THAP4, ISCU, AWAT1, OGFOD3, RTKN2, FBXO8, HEXD, STXBP6, ENGASE, PFKL, DTL, CCPG1, COX5B, CACNA2D3, CALHM5, KCTD4, MRPS14, ZNF341, YPEL1, NPBWR2, NAV1, FAM234B, SLC8A2, CHRM5, DRC5, ZUP1, NMRK2, RPS2, NANP, GALE, RAB9A, PHKG1, EIF3I, CD80, DDX28, P2RY14, DNAI7, SLC35D4, APPL1, INTS14, EIF2S3, PPIL2, QTGAL, METTL23, CCT6A, CAPS2, TAPBP, PRKCSH, MFSD8, GPATCH8, GSTZ1, PMPCB, TRAPPC11, RNF8, HAT1, SIK2, ANKH, PARP9, TNNI3K, RAD54L2, NMRK1, TTI2, PARG, ANKRD22, IRAG2, CREB3L3, NLRP3, KLHL15, DCP1B, KRTCAP3, AZIN2, KCTD2, SIRT2, FAM185A, CCNE2, MMGT1, OGN, TXNL4B, SHMT1, TMEM138, CAMKK1, RECQL5, ROMO1, CTPS1, PRMT3, GINS1, CENPX, SLC9A5, IQCK, LAMTOR2, TMEM41A, EPCAM, CPSF2, RPL37, ZNF365, CLIP4, TRIO, IKBKB, KIF2C, LNP1, PTGES, NRAP, DTX4, CAND2, CYB561A3, MRPL4, TIPIN, MAB21L4, ATP6V0D1, NELFCD, CEP70, NT5DC4, PSMD9, TTLL9, PMS1, FABP4, NUDT6, KAT14, P4HTM, SEC23IP, AGTR2, ORMDL1, WAC, PI4KA, HSD17B10, GPR87, HSD11B1L, SCAI, CSTPP1, EFCAB10, INTS11, SLC25A26, MCF2L2, ADPRM, APELA, HMBS, PFKFB4, UBL5, RPL12, CASP3, KPNA6, BTBD6

Column: 41598_2022_19782_MOESM1_ESM.xlsx-09_Chicken-Unnamed_1; 41598_2022_19782_MOESM1_ESM.xlsx-09_Chicken-Unnamed_9
Caption: Subsequently, we attempted total cis-NAT identification from multiple model organisms with CCIVR. Ensembl (release **1**)  Supplementary Information 1
Genes (2017): HMX3, FABP9, RAX, ACAD9, GNAZ, SERPINB10, EPHB6, NIM1K, UCK1, NLRX1, KCNQ1, CALR, VPS37D, CNTN5, INSYN2B, CEBPZOS, NPY5R, MPHOSPH10, PI4KA, INTS14, PPIL3, PUSL1, TMEM117, PUS3, COLEC10, FCRL4, ARIH2, GDI1, GPR87, SLC1A2, PARP6, PROK1, PPM1M, WNT7A, KCNH5, FCHSD2, TAFA1, NEDD9, QKI, DNAJC7, RELL2, CLXN, PDE6C, GPATCH1, DIP2C, ANO6, CLRN3, MACROH2A2, RAB3C, ODF1, DPP7, TTI2, FAHD2A, EIF2S3, MED17, SHMT1, GPSM2, ANGPTL1, INSYN2A, SIMC1, MRPS14, PDZRN3, SYN3, WDR25, DEFB4A, IMMP2L, RABEPK, AGXT, NT5C2, ELF1, SLC8A2, PRELP, ABRAXAS1, USP20, WDR6, SDHAF2, ETFDH, MECOM, LCK, HADHA, ADCK1, UBE3C, ZBTB26, GPR141, MYH15, MAK16, ATP13A1, BMAL1, RBMS1, ALX3, AP3S1, DOCK2, ADCY1, KCNJ16, PARP9, H2AX, DPYD, WIPI1, RD3, CIMIP1, PES1, MRPL22, DYNLRB2, IDH3B, SMIM20, VPS29, DNAJC24, COBL, NUP88, SCAI, XKR7, MOGAT1, TRIM54, MCF2L, METTL18, NETO1, PDE6D, APBA3, SLC9A5, UTP4, MRPL48, EIF4H, ABCG5, ORMDL1, SLC10A7, MRPL4, HTR5A, ORC6, MAOA, NECTIN1, C1QBP, FTL, MED8, NFS1, AKR1D1, RILPL1, TXNL4B, SPARC, CACNA1B, IQSEC1, DCP1B, TEX10, MCPH1, SZT2, TSG101, POU2F1, SLC35D4, HTR7, RAB34, CFAP57, PDF, KIF1B, CD99L2, RAN, TMEM231, SNRPE, CTNNA2, PIK3R1, FABP4, HACL2, TMEM203, METAP2, PCP4L1, ABHD8, FBXL12, LRRTM2, SELENOS, DESI2, ZNF341, CLCN2, PIAS3, CSAD, SLC25A26, TFB1M, NEUROD2, GMPPB, MOV10, AGPAT5, RNF123, PDC, METTL23, NRAP, CYFIP2, TSR3, MARCHF4, DNAH12, VPS36, CDK2AP1, MRPS27, DERL2, PDCD4, STX7, SLC30A1, HEPACAM2, GRN, XAF1, OPN4, TMEM243, TTC19, COMT, NAA50, RPS2, CYP39A1, PSMA5, MMP16, TRAPPC12, CLASP1, FGD6, CABLES1, INKA2, RGP1, DNAJA1, MED22, PDE4D, KPNA6, MICOS13, TRIO, WWOX, INO80C, CEP85L, NR5A2, PRSS3, POLR2K, HTR2B, MED24, SFXN1, SPSB4, MAGI3, FMNL1, CREB3L3, PARD3, MARS2, ARFGAP2, JMJD4, PACRG, RAD54L2, HLCS, FAAP24, SUPT3H, RALGPS2, PLK1, CALD1, UBE2Q1, RIPPLY3, HADHB, LHX8, SHTN1, PRKD3, VPS50, ERCC6L, THAP4, RBM6, TADA1, PRIMPOL, CACNA2D1, DDHD2, GEMIN5, FOXJ2, DNALI1, KCNQ5, SSPN, DIS3L, SIRAL1, MRPL37, ADAT1, CIMIP2A, ALPK2, AKAP7, GPR161, POLR2B, LRMDA, EMC6, KCNJ5, PDRG1, BIRC6, AMIGO3, ARMH1, RARB, VPS35, ANGPTL2, SCN9A, RWDD2A, ATL1, PNPLA3, PDZD2, LRRTM1, SERINC1, TRIM2, ANGEL1, GRXCR2, FANCM, INO80, NAV1, BBOX1, DAD1, TRMT61B, DYNC2I2, PNRC1, CCS, PDIK1L, SSX2IP, P2RY4, RPS24, IFT122, RPAP2, CDC37L1, HAVCR1, KXD1, BTG4, TRAPPC13, HNRNPA1, B3GALNT2, GBA2, NR6A1, KIF20A, GALE, PFKFB4, SDC2, HSPB3, TNFSF15, BCL2L1, LRTM1, GEMIN8, CUTC, MIGA1, CANT1, PRKAB2, KCNJ1, SLC25A11, PHKG1, STXBP6, HMBS, MET, SYCP2L, ADAMTS4, FAM234B, PPRC1, SMC6, UBR7, ALKBH8, GFOD1, SRR, HMGCS1, OPCML, CNTF, INVS, ALDH18A1, SCYL3, KLHL15, ASH2L, TTLL5, FAM161B, RAD51B, KIFC1, LRRC10, ARHGEF39, FBXO43, RTF2, NDUFB10, PHYKPL, POLL, FAT4, STX2, AMPD3, CASK, GPHRA, RAB31, AGXT2, GPRC5B, ZCCHC17, CIAPIN1, FAS, LAMTOR2, MYO19, PRKAA1, RAC3, KIF26B, PLA2G15, FAM184B, TRIM23, GNL2, MAP3K13, MTCH1, TSSK3, ALPK3, BRF1, MCFD2, DNAH1, ECM2, VPS37C, SNRNP27, EPCAM, ATP5PB, PCBP4, COPS4, ZNF830, CLIC3, ASF1A, RPL37, ING1, MLX, CHAC2, FCHO1, SKIC3, OTULIN, PLPP3, BSDC1, FAM131A, XPO7, HSPBAP1, STX18, EIF2D, KCNH2, ENO4, NEBL, MYBPC1, EFCAB11, RPRD1A, GINS1, SNRPA1, MTREX, NRBF2, GTF3C6, TIPE3, GPATCH8, SNRPN, APTX, ATG2B, PPP2R2B, ATXN7, MAMLD1, DNAJC2, AP4B1, NRXN3, NHERF4, CCNE2, OGFOD1, DES, COG1, ETFRF1, TMEM150C, TIMM8A, TYW5, TMEM184C, SKP2, SNX5, PSMD1, LGSN, TENM4, RNF5, AP3M1, SRP19, PSMG2, HIPK3, BEND5, CHST6, SLC25A32, ZSWIM7, MDGA2, HACD2, CRYBA4, OTULINL, PPA2, TUBAL3, UBL7, KIF12, S100A12, KCTD2, GPR146, NLRP3, WDSUB1, CSTF3, FGF12, RHOQ, PPCS, DHRS4, KIAA0319, TRAPPC3L, COQ10B, PACRGL, ACAP1, SPATA6, PACC1, TSPO, BCL2L13, LRRC74B, ILKAP, WTIP, MTMR14, GJB2, SRP72, GALNT17, MGME1, PHKB, TTC7A, MAD2L2, TRMT2A, FOXF2, CACNG2, HABP2, MTA3, PPP6C, PCSK7, TMEM138, SBSPON, MOGS, MCM9, RACK1, LAMA4, ARHGAP15, EML6, C15orf62, CACNA1C, HPS3, CAMK4, GPAT2, CPLX1, SMYD3, TP63, SNAP47, HAS3, ACBD6, PPM1K, FANCD2, RMP64, TCTN1, VASH1, BRAP, SUPT20H, EVI5L, TFDP2, TSPAN9, TAGLN, HHIP, OPRL1, FLI1, SPG11, GCNT7, COQ5, HDAC1, ZNF385C, LRBA, RELN, FARSA, CCL4, CHST8, IKBKB, TNFSF8, RPL31, POLR2H, HPS4, FIRRM, RAG2, C3, CKAP2, ANKRD16, FLT1, ATP6V1D, SMPD3, JAM2, CENPL, LIMS2, ZCCHC24, MEA1, CDC73, RAPGEF4, SSB, CCPG1, TRUB2, PPP1R10, LYPLA2, SKIC8, CX3CR1, PLA2G2A, DBNDD1, CASQ2, LRSAM1, AZIN2, TIPRL, UCP3, CD86, SIPA1L2, DCTN6, WAPL, ZNF827, PTGES, CNDP1, GPATCH2, PPEF2, PLA2G5, MITD1, PDE12, P4HTM, EBNA1BP2, EIF3M, TAFA5, FBXO39, ASPN, KATNIP, DENR, ADGRD1, SLC9A6, TRAF3IP3, TRAPPC4, SRSF2, SIRPA, COL4A1, ERLEC1, ZNF750, ADCY6, ERGIC2, P2RX5, PARK7, NEGR1, RRP12, SHLD1, CYB5R1, TENT5D, NDUFS3, CFAP77, SERTAD2, GNG13, TNFRSF21, GSG1, ARR3, CYP20A1, RNF208, PTPRG, CUEDC2, GATD3, CALCA, DNM1, UGGT2, CDH15, INA, B3GALT2, BORCS6, CSMD3, DMTF1, GALNT18, JAK3, LDB1, CEND1, ANGPTL7, EIF2S1, ALK, KCNC1, MVB12A, STAR, FGGY, NSL1, TTI1, NFIB, GSN, SLC16A5, GTF2F2, VEZT, HNRNPH2, MYLK, AHDC1, FAM43B, CD80, COQ6, SOSTDC1, RTF1, ANKLE1, SHLD3, APELA, GID4, LIN28A, CEP19, VIM, ZFP92, SCLT1, ANO1, ADD2, MRPL10, MCMBP, AP5M1, MTRR, TMPRSS6, PDGFC, RB1, COASY, AKR1B1, RSBN1L, TAPBP, ZNHIT3, FKBP8, CD109, RBM48, FEN1, MYCN, HPD, UCN, TAP1, MPV17L2, NDUFAF7, SNRNP25, WDFY3, UBL5, RHOJ, BIN3, KPNA5, AIP, OSBP, HSD17B10, SIRT1, SLC6A1, PTPMT1, MCEE, DENND10, BLOC1S5, KCTD17, MLLT3, POMT1, GTF2E2, GIGYF2, PCDH7, RBIS, ACLY, RPRD1B, DPAGT1, PLEKHM3, MKRN2OS, RTN4IP1, CEBPZ, HBP1, ADCY7, MLST8, MAP2K6, CCDC28B, THSD4, RPL7A, WRNIP1, NPY2R, LRRC75A, KCNMA1, PAWR, FBXL8, RTN4, IFT74, MMGT1, CLIP4, ATG4A, RPL24, KARS1, RABGAP1, COX5B, NUP58, TBL3, SELENOF, TUBB2A, ZFPM2, THRA, CNTNAP5, MAB21L1, GAP43, PLAT, NCAPG, PDE1C, CELF5, HHLA2, SLC66A2, NDUFB9, MCAT, EPN2, SLC11A2, VAPA, WBP1, PRDM6, YOD1, FAM162A, SKAP1, F2RL2, PDHA2, PRMT3, TOP2B, TATDN1, LRR1, CRIPT, THAP7, WNT2B, PSMD9, TBC1D14, RBM18, CSTPP1, SYPL2, ATRNL1, FAM168A, CIRSR, GABRG2, MYO9B, PTPRU, EVC2, EIF3H, VTN, IQSEC3, KIF21A, SCN2A, GTF3C1, CCZ1, PRDX1, ROMO1, CEP70, RCSD1, PSME3, EMC3, ATP5PF, B3GNT3, ST8SIA6, KY, DNAJC3, GABRG3, TBCD, RNPS1, BTBD8, SPG21, RIOX2, SGF29, VASN, DNAJC1, NSUN4, TMCC3, PDZK1, CDA, TRMT13, NOS3, NANP, RDH10, LAMTOR5, GRIFIN, KLHL4, SCRN3, ADGRB3, NFATC1, DYNLL1, ALG6, S100A11, NOL4, ZHX3, LRIG1, RNF8, PMPCB, SNX12, CYP7A1, MRPS24, TIPIN, PYGL, NDUFS2, ARHGAP31, NUDT6, CCDC91, NELL1, CDK5, STX19, NEFM, ENOPH1, LIN52, STXBP4, KIFBP, GCM2, PARD3B, NPTN, EVI2A, DALRD3, C7, VCF1, PORCN, DOCK3, TMEM41A, PGCKA1, LPAR6, ATP6V0D1, TTLL9, IGFBP7, SCN8A, KIF2C, IPPK, SEC13, LNP1, NUP188, PFKL, DDX6, CTSO, PIGY, ATP6V1E1, AMIGO1, C9orf78, VPS11, GPC5, VPS9D1, NKIRAS2, ACP2, ADORA3, WWC2, COL4A2, MAB21L4, ARL10, AARS2, IGHMBP2, DZANK1, ACADSB, PDS5B, UTRN, ABCF2, NT5DC1, TDG, PALS1, AWAT1, ALKBH1, ARSK, CXCL13, TENM1, FSHR, MBP, ITGBL1, CACNA2D3, TWF2, UBQLN4, AAMP, CCT5, YTHDF2, GPR18, SNW1, ANKRD13A, USP49, DEF8, CABP4, KLHL24, RAB1B, ZNF740, M6PR, DLC1, BECN1, MRPL1, SS18L2, PARG, GNAS, PPAT, HSPB1, TSPAN6, MED11, CHCHD5, TRIM63, MBOAT2, LEUTX, CENPP, SERPIND1, COL3A1, MBD4, ATAD2B, ATP1B3, ABCG8, LTO1, RTKN2, COG5, PYURF, GPR82, ASPA, LRRC17, MED16, B4GALT5, MALL, SAE1, TAF7, SNAPIN, ARAP3, OMG, SRPX2, NDUFB1, TMEM204, NEU4, NMRK1, CEP170, MTOR, SETBP1, CP, ENTPD5, PEX10, DNAJC12, CNNM4, OCM2, CDKL2, EXD3, HOPX, HEXD, NTNG1, SMIM18, ARMC6, EIF6, NOP56, ANXA6, METTL27, TM4SF19, POLR3K, RNPEP, ANKEF1, ATPSCKMT, LARP7, P2RX3, BUD23, RAF1, MYO1C, BTG1, TRIM59, DCP1A, IL4I1, CDK20, METTL9, NENF, NRP1, CAMKMT, DTX4, CLCC1, GALNT6, AFG1L, STUB1, MVB12B, DACH2, SLC17A9, ABCD4, FHOD3, OMD, MED12L, TCP11L1, HVCN1, CALHM5, SLC25A12, HS6ST1, SYNPO2, RBKS, FBXO25, ASTN2, TRPM2, BRI3, PAFAH2, UQCRFS1, DGUOK, POLR3A, PLXNB2, MRPS7, ATAD3A, SLC25A16, POLG, ZEB2, CAPS2, MRPS35, PHF13, POP4, CEP68, PHIP, COX15, ZNF804B, CTNNA3, IFNW1, ATF6, MLLT10, ACAD8, FAIM, ANGPTL3, VSTM5, GPR171, EME2, NEU2, MTMR4, RNF224, PMS1, TERF1, GEN1, ME1, RPL35, FAN1, PLPPR4, LHFPL3, RFC1, GPT2, MYLK4, ABHD18, RAB25, PRKCE, TMEM163, IDS, MCF2L2, BID, CALHM4, SLC5A10, CYFIP1, AGAP3, ASIC5, ELP4, TPST2, CBX8, TYR, ALYREF, LIPH, TOR2A, NCBP2, ADGRB1, JPT1, HACD3, TSHZ2, PLPPR3, FAM185A, KCNJ13, CACYBP, SLC5A5, CHRNB2, CFAP92, HAUS8, AK3, DOLK, ELMOD1, POR, NRXN1, EHBP1, NPY1R, CNNM1, PHC1, DOCK7, NINJ1, ACAD11, ZMAT2, GHRH, SLCO1A2, DYNLT1, IQCK, TATDN3, SAV1, ATG12, LYRM9, GRIA4, MICALL1, DRC5, PTPRA, MED28, GTF3A, TSHR, LYSET, GRIK2, DCXR, ANAPC16, TFPI2, PRKCSH, SLC5A9, SHANK2, NTMT1, SIX1, TUBB, SFR1, FAM184A, IMP3, RBBP4, MAP3K15, GUF1, THYN1, HAGHL, REEP5, KLHL20, NOP16, GALM, EPDR1, HIC2, AFTPH, PXMP4, MACC1, UFL1, PRKAG2, GNPTG, SLC25A20, SRPRA, PSMC3IP, JMJD1C, CDH4, SDK1, FHL2, NMRK2, ZNF521, IMPACT, TMEM268, PLN, AUTS2, CTPS1, P2RX6, EAF1, PMCH, GPR65, SLC4A4, CIB4, CALU, AFG2A, OSTF1, GPN3, PTDSS1, VSTM2A, KAT14, GPHN, IGSF6, ACO1, POGLUT1, GMEB1, ARHGEF28, RHOC, CNTN1, TRAPPC2, KTN1, ZNF276, GOLIM4, GFM1, BPHL, AIFM1, TANC1, ZSWIM3, CCT6A, PFKFB2, IQCC, DRC4, SCOC, IRF6, MBTD1, COQ4, KBTBD12, CXCL14, TMEM272, PAICS, SLA, RPN2, PFN4, TECPR1, YIPF7, PRIMA1, SULT4A1, RASSF5, GABBR2, MDH1, CEP89, MIEN1, ASCC1, PIGN, URB2, TRPM3, TPR, SKP1, RPP30, F3, OGDH, CCDC127, TOMM40L, POLR2C, ALDOB, DUSP28, VRK2, LYG2, RPL7, UBR5, ACAT2, FGF2, FLOT1, ADPRM, EMP1, PTPRN2, NEO1, LDB2, NSMCE2, COLGALT1, SPATA17, ESYT2, CAND2, DRD1, KIAA1217, ILF2, NUP54, SLC7A10, SCUBE1, MNS1, MYLK3, SLU7, KRTCAP3, ANKRD22, REC114, MT-CO1, SNRNP35, MAP3K14, WFDC2, RCL1, DSCAM, LMBRD2, GPER1, TPGS2, TELO2, TDP1, EIF3I, CFAP96, UGGT1, ANKDD1A, CYP2R1, B3GNT5, EIF4E1B, RASAL1, INTS7, GPR39, P4HA1, ATP5MK, UROD, EIF3L, VANGL1, SLC26A1, CEBPG, DCUN1D3, KLHDC3, NUDT21, PSMB1, MGLL, FEZF1, TBP, LXN, EIF2AK1, BMPER, PSMD5, FAM167B, BMP7, KCNK12, USP33, SNAPC3, TASOR2, LAMB1, DIO1, KLHL6, IARS2, ZNF692, DIAPH2, PAX6, CPB1, ERBB2, COA4, BCLAF1, CNTNAP2, STXBP3, IFT172, TOMM6, TNNI3K, SEPTIN8, GPATCH11, HSD11B1L, ARMC7, FASTKD3, DPCD, SEMA6B, NWD1, YAE1, KCTD4, STK35, ADAMTSL1, GNLY, NTRK3, DDX55, TAF5, BIRC5, VSTM4, DCAF13, APBA2, PEPD, IMMP1L, PDZRN4, DACT2, FBXO11, BRCA2, RWDD4, ANTXR2, NME7, DENND1A, TSEN2, FANCI, SLC22A31, ENGASE, IL11, TXNRD2, NOX4, AIDA, ACTA2, KRAS, CA9, SHC3, FANCL, MAPKAP1, HAT1, SFXN4, IFT22, AARS1, TMEM175, TP53I11, DNPEP, PIGB, AKR1A1, G6PC3, ACSF2, DPH6, CCDC122, USP46, TIAM2, SLC9A9, HYLS1, PCGF2, SCX, ALDH6A1, TERF2IP, ZW10, CPSF2, GPR34, PTPN1, TCP1, SMC4, LTBP1, MIB1, E2F5, ABCB11, EBF3, PTPN5, HSF1, ERN2, CAMKK1, NTM, IFT57, SIRT2, AK2, STRIP1, USP34, SACK1G, LYPD1, ACKR4, COPS5, KIF13B, DNAJA3, CFAP144, CHLSN, CLPTM1, CRYAB, TRAPPC11, SLIT2, RFX7, PRMT9, P2RY13, CDH8, FOXP2, ESF1, RPL22, PCK1, NPBWR2, CEP44, CELF1, LHFPL4, FBN2, BCL2, PLPPR5, NDST4, CORO1C, S1PR3, SRRD, P2RY14, RXFP1, COLEC12, KLHL14, UTP18, WNT5B, CFD, DDX25, PPM1H, FBLN1, KCNH8, SNCB, COPG2, FARSB, CENPU, LOXL1, SCAF8, ASB6, RBMS3, CREB5, FOXG1, SUGP2, TRADD, PKIG, NANOG, BRD2, FCHSD1, SLC16A6, KBTBD4, SPAG16, TGFB1, CTSZ, ROBO2, RPS29, CIP2A, E2F7, LRRN3, DHX32, NELFCD, TMEM38A, HAPLN1, POLG2, ZMIZ1, SLC22A3, BOP1, PGAM1, AP3B1, SLC13A5, ESRRG, BBIP1, CDH6, TMEM192, SBF2, PLPP5, ADAMTS3, MXD1, MTERF3, PDZD7, AKAP6, RAB20, SLC9A8, CNOT6L, ANKRD61, UBXN10, ADGRG7, LDHA, MIF4GD, GABRP, ATP1B1, SUMF2, ZDHHC9, B9D1, IFT140, SLC44A5, SLC16A13, SCMH1, RUNX2, CALCR, BTBD10, ATP6V1A, PCDH12, JUN, GUCA1A, HCN1, CLDN20, SLC16A10, DUS2, EIF3J, ZNF618, KLHL30, TH, NIPA1, RNF20, LSAMP, RPUSD4, RHOBTB1, LPGAT1, MRPL54, UTS2R, ATP5PD, CBX3, CHRM5, EXOSC8, PRDX6, RAB9A, SMAD3, AHCY, ALS2CL, ZNF365, THPO, SIK2, CSMD1, LRRC39, GPR55, PCDHAC1, SYT16, RECQL5, NRROS, ORAI1, MRPL33, GOT2, CTNND1, NOXO1, HSPB2, FBXL14, ZNF410, GSTZ1, ARVCF, TGIF1, ARL13B, H2AJ, CRNN, IKZF5, AVEN, PHTF1, UQCRQ, ARL16, BAIAP2L1, DIPK2B, FIBCD1, PPP1CA, RGMA, SLC25A44, DHX29, COL5A2, ATRN, KDM8, MAN1A1, MTPN, SMAP1, HESX1, COPA, KCNB1, FDXACB1, MRPL40, LDLRAD4, HEBP2, THOC3, PAPPA, GZMA, APPL1, MRPS16, KLHL21, WAC, PDE7B, YPEL1, LCORL, ARSG, STOM, RALGPS1, MORN3, RAPGEF2, BGLAP, PPP1R17, KCNC3, ZUP1, HNRNPDL, ZBTB7C, MIS18BP1, RASL12, PPID, OPN1LW, PGS1, NGLY1, B3GAT1, POMT2, TFIP11, CBX2, SLC30A3, ACOT8, TAF13, GPATCH4, GATD1, PARPBP, OGN, PPFIBP2, PLA2G7, LPXN, NF1, DMD, FBH1, OSER1, TCF7, HK2, USP6NL, CARS2, FGL2, DTL, HAAO, IFT20, EPM2A, IRX1, ANGPT2, SPON1, GLMN, FKBP3, TDRP, TXNRD1, RHPN2, SPDYA, SAP130, PANK4, NR1I3, DHRS9, WNT7B, HS3ST5, HSD11B2, DCLRE1B, ST6GAL2, GARRE1, OXSM, SCCPDH, B3GNT2, CTNNA1, ZMYND12, GABARAPL2, DYNC1H1, TWIST2, FBXO8, ATF3, PSPH, PAXIP1, EIPR1, TRMT10C, ANKRD33B, PIGF, RSPH14, NGEF, STOML3, HNRNPA2B1, MYBBP1A, ASB3, DMAC2L, IDUA, RBFOX1, INTS8, NCAPH, C22orf39, CHPT1, MTMR7, DDX28, SLC16A14, LRP8, IRAG2, MOSPD2, SEMA6A, ITPR2, DAP, HNRNPAB, CDH20, GABRQ, TBC1D8, PID1, RAD9A, MRTO4, RNF207, RETREG1, TUBB4B, TCIRG1, EFCAB10, GAL3ST2, CIAO1, CORO7, DST, CHTF8, LMAN2L, GAD1, SEC23IP, B3GAT2, OGFOD3, LIN54, SMIM5, MFSD8, SCN3A, AOPEP, BCL11B, PIGX, DNAJB13, WDPCP, SLC43A3, PRUNE2, TFAP2B, UTP11, NDUFAF1, PHF10, SLIRP, PPIL2, FHOD1, FRMPD4, ITFG1, UBAC2, TMEM141, TIMP3, SLC39A9, DLX6, WDFY2, DCN, ITGB3BP, B2M, CYRIB, KIF7, BCCIP, RELCH, IQGAP2, ACOD1, DAZAP1, PRKN, HIRA, DOCK1, RASSF10, DUSP15, CCT2, SCO1, LRRTM3, MKRN2, IL20RA, QTGAL, TIMP4, LRRC56, THOC7, ZNF407, ILDR2, COQ9, PTPN2, EHD3, SLC16A7, BTBD6, S100A6, PATL2, NIF3L1, PTPRK, RPL3, OLFML1, ARG2, DNAJC17, RAB3A, MAIP1, KALRN, MAGI2, SH3RF2, VTI1B, SLC44A3, OTC, SCFD2, PLD5, MTNR1B, MAB21L2, SART3, NLK, RAP1GDS1, ADARB2, DNAI7, ARHGEF17, AGTR2, DTX1, NR2F2, CASP3, TDO2, DTX3L, MTMR10, ADGRL2, DYRK1A, CCND1, SMG6, IFT25, CDKL1, ANKRD50, SVBP, CMSS1, ISM1, FBXO44, MAD2L1BP, CCNI2, TEX9, ZBTB48, CENPX, MIX23, PIP4K2A, NT5DC4, JAZF1, TMEM86A, EMID1, VPS37A, CPSF3, NKAIN3, ISCU, IL9, CNTD1, MTIF3, UBASH3B, MMP24, PDIA6, SPTLC3, BICD1, NDOR1, C4orf46, ENY2, TCN2, NUDT13, ANAPC10, WARS2, TMEM220, CDC42BPA, HGS, ANAPC13, INTS11, MAPK8, LRRC45, AAGAB, CDIP1, RNF141, FOXRED1, NUDCD1, TMEM127, NSMCE1, EXOC5, CCNB3, PHF21A, PLPP1, PCSK6, TAF1B, GALC, TIMMDC1, BPNT1, ST3GAL2, APH1A, SDHA, LHFPL2, KLHL2, EIF2AK2, RIDA, GAPVD1, KBTBD13, SORCS3, MAF, METTL5, H3C10, ANKDD1B, NXPH3, DGKE, POU3F4, AKR7L, TEKT1, GGT5, C2CD2L, TMEM120A, GRID1, GPR183, UEVLD, NBEA, ATPAF2, CPSF7, MEST, LYRM1, PLEK2, SEL1L3, HPSE2, LRTM2, CYB561A3, TMEM97, ADCY8, NYAP2, RBM39, TIRAP, PPP4R1, EFCAB7, CD5, PALM, ATP6V1C2, ACMSD, CNPPD1, CRYBB1, ADIPOQ, DNASE2B, WDR77, METTL6, LRWD1, NRK, KCNIP4, NSG1, CHAC1, BABAM2, BROX, EIF2B1, WBP4, DDB2, ANKH, ARPC2, TMEM181, HSF2, NAXE, ZC3HAV1, RANBP1, STK4, ITGB1BP1, NPHP1, CIAO3, CNP, DNAJC30, ELOVL6, IAPP, PARP8, RER1, PIH1D2, RPL12, TXLNA, NLGN1, RAB3GAP2, SIRT6, TNFRSF9, PTTG2, MSS51, TOMM70, CKAP2L, ANKRD54, NEFL, GSKIP, RINT1, SPTAN1, FAM120B, TPK1, UBXN2B, ITGA6, GLT8D2, ABCC9, MRPS18C, NME3, ERH, CHTF18, CER1, CA4, PCYOX1, JAM3, HDGFL3, CYB5R2, PRCC, INHBA, IL2RB, ATG9B
